Paper: PMC2706310
Source: Rummagene, which extracts columns of genes from supplementary tables. Genes are given as human symbols even where the study used another organism, and not in the table's order.

Column: v1.xml-Table_1-Unnamed_0; v1.xml-Table_2-Unnamed_0
Genes (5): C7, C2, C5, C3, C4A
